Paper: PMC9196128
Source: Rummagene, which extracts columns of genes from supplementary tables. Genes are given as human symbols even where the study used another organism, and not in the table's order.

Column: fgene-13-864100.nxml--ETV6
Caption: the intersection of the 223 differentially expressed mRNAs and 6,342 target genes (Figure 4D; **Table 3**)  Total 71 hub genes related to disc degenerationARHGAP27C15orf39DHRSXAFF1TPRNMEX3CMTF1ZNF567AKR1C3
Genes (9): GLCCI1, HNRNPA0, KCNRG, KHSRP, KIAA0930, NCF1, OCIAD2, PLEKHO1, SIGLEC9

Column: fgene-13-864100.nxml--TMOD3
Genes (9): CD46, CREBRF, FNBP1L, INAFM1, MAN1A2, NOA1, PIK3CD, RNF19B, SSH2

Column: fgene-13-864100.nxml--KLF4
Genes (9): ACVR2B, ATG2A, ATP6V1C1, C5AR2, LEPROTL1, MYO1F, STAT5A, ZFP36L2, ZNF286A

Column: fgene-13-864100.nxml--GSN
Genes (9): CSNK2A1, IL2RB, MGAM, PHC2, PLIN5, RARA, SERPINA1, SLC11A1, TMEM127

Column: fgene-13-864100.nxml--EVC2
Genes (9): BTBD8, DEPDC1, FRY, LTF, NUCB2, RAP1B, SON, WWP2, ZFR

Column: fgene-13-864100.nxml--FKBP1A
Genes (9): C9orf72, DPH5, HNRNPL, LYST, MET, SMC4, SORT1, TCFL5, ZSWIM6

Column: fgene-13-864100.nxml--FAM160B1
Genes (9): AFF1, AKR1C3, ARHGAP27, DHRSX, MEX3C, MTF1, PRMT2IP, TPRN, ZNF567
